Paper: PMC10956257
Source: Rummagene, which extracts columns of genes from supplementary tables. Genes are given as human symbols even where the study used another organism, and not in the table's order.

Column: 12866_2024_Article_3252.nxml-Table_1-Gene_Name; 12866_2024_Article_3252.nxml-Table_4-Gene_name
Genes (6): CNTN3, ATP8A2, APEX1, ABCB6, MYB, ERF
